Gene lists read by software from the paper's tables and supplementary files (Rummagene). Names were converted to human gene symbols, whatever the organism studied; row order is not kept.

Genes (9): GLI1, GLI2, GLI3, PTCH1, SHH, SMO, SNAI1, SNAI3, SUFU
Column: 12885_2017_Article_3619.nxml--Unnamed_0
Caption: the PCa cores was compared with the expression level in the benign cores (Table **1**)  Hh protein expression in benign and cancerous prostate tissueEpithelial expressionSHHPTCH1SMOSUFUGLI1GLI2GLI3Cyclin D1SNAILSNAI3Stromal expression

Paper: PMC5588741
